Paper: PMC12450685
Gene lists read by software from the paper's tables and supplementary files (Rummagene). Names were converted to human gene symbols, whatever the organism studied; row order is not kept.

Column: Table1.xlsx-Table_S12-Unnamed_16
Genes (28): ABCG4, PLCZ1, MRPL55, ADARB2, SHCBP1L, PIGB, WNT7B, CRYGB, VWA8, RHBDD1, NEU1, FAM110C, BOLA1, PCDH9, DOCK10, SH2B3, CHPF, GADD45G, DHCR7, SMOC2, CBFB, SIGLEC9, KDM6B, KDM2B, KLF12, CDK5R1, TERT, KIF5B

Column: Table1.xlsx-Table_S17-Table_S17; Table1.xlsx-Table_S17-Significant_SMR_results_passing_HEIDI_test_for_eQTL_gene_linked_to_colorectal_cancer_risk
Genes (67): OR7D2, DYNC1LI2, CCND3, AEBP1, BLTP3A, ETV3, ZNF3, ZBTB38, ASAH2B, ANKRD36C, TSC22D2, RBKS, ANO9, LCMT1, RAB6B, TBC1D2B, RIMKLB, ADM, HECTD2, TNIK, SERHL2, NAE1, CASP3, PGAP3, NRIP3, CAMK4, P2RY14, SOCS2, PACS1, DENND4C, STARD5, MLH1, ZSCAN21, AP5B1, LAMC1, ABHD12B, TCIRG1, KAT5, ACTR1B, BMP2, MIER1, UGT2B17, AKIP1, CD151, ERBB2, TRIM66, ZMYND8, TIMM44, UBE2R2, MOSPD3, LIPT2, MPHOSPH6, SLC6A19, B9D2, HAUS2, ZYX, PCOLCE, MAP3K11, DPCD, TMBIM1, TTC16, IKZF3, PDGFB, LMCD1, CDC7, RNF2, STXBP1

Column: Table1.xlsx-Table_S19-Unnamed_3; Table1.xlsx-Table_S19-Unnamed_9
Genes (7): SLC6A19, SRSF10, C1QB, LPCAT1, NDUFS6, SRSF6, YWHAH
